Paper: PMC12703154
Source: Rummagene, which extracts columns of genes from supplementary tables. Genes are given as human symbols even where the study used another organism, and not in the table's order.

Column: main.nxml-Table_1-Gene
Genes (11): DGUOK MPV17 MT-ND4 NDUFS3 NDUFS4 OPA1 SLC25A4 SLC25A46 SURF1 TK2 TYMP
